Paper: PMC10258310
Source: Rummagene, which extracts columns of genes from supplementary tables. Genes are given as human symbols even where the study used another organism, and not in the table's order.

Column: Table_1.xlsx-table8_cor_IR_and_others-Unnamed_2
Caption: TRB VDJ evenness were significantly higher in tumor than non-tumor ( Figure 1C ; **Supplementary Tables 1**)  Click here for additional data file
Genes (7): TRD, TRB, CD40LG, TRG, TRA, IGH, CD79A
